Paper: PMC2216041
Source: Rummagene, which extracts columns of genes from supplementary tables. Genes are given as human symbols even where the study used another organism, and not in the table's order.

Column: 1471-2105-8-450.nxml--Subset_name
Caption: performance of Parepro, the HumVar dataset was split into seven sub datasets (i.e., F1, F**2**)  Range of the number of homologous sequencesF1F2F3F4F5F6F7
Genes (5): ATP5PF, F2, F3, F5, F7
